Paper: PMC10835364
Source: Rummagene, which extracts columns of genes from supplementary tables. Genes are given as human symbols even where the study used another organism, and not in the table's order.

Column: mmc4.xlsx-pearson_markers_gene11-m
Genes (11): NLRP3 PDHA1 DBT DLAT DLD ATP7B FDX1 NFE2L2 CDKN2A PDHB LIAS
